Paper: PMC11004994
Source: Rummagene, which extracts columns of genes from supplementary tables. Genes are given as human symbols even where the study used another organism, and not in the table's order.

Column: Table_1.xlsx-Table_S1-Table_S1_The_name_list_of_SARS-CoV-2_infection_related_genes
Genes (100): ACE2 ANPEP ANXA5 AP3D1 AXL CACNA1C CCR5 CD151 CD163 CD209 CD4 CD46 CD55 CD74 CD80 CD81 CD86 CDHR3 CLDN1 CLEC4G CLEC4M CLEC5A CR1 CR2 CX3CR1 CXADR CXCR4 DAG1 DPP4 EFNA2 EFNA4 EFNB2 EFNB3 EGFR EPHA2 F11R FCGRT FLVCR1 GPC5 GRM2 HAVCR1 HLA-DRA HLA-DRB1 HSPA8 HTR2A HYAL2 ICAM1 ICAM5 IDE ITGA2 ITGA3 ITGA4 ITGA5 ITGA6 ITGAV ITGB1 ITGB3 ITGB5 ITGB6 ITGB8 KIAA0319L KREMEN1 LAMP1 LDLR MERTK MOG MXRA8 NCAM1 NECTIN1 NECTIN2 NECTIN4 NGFR NPC1 NRP1 OCLN OR14I1 PCDH1 PHB1 PLVAP PVR RPSA RTN4R SCARB1 SCARB2 SELPLG SIGLEC1 SLAMF1 SLC10A1 SLC1A5 SLC20A1 SLC20A2 SLC52A1 SLC52A2 TFRC TNFRSF14 TNFRSF4 TYRO3 UVRAG VCAM1 XPR1

Column: Table_1.xlsx-Table_S2-Table_S2_The_primer_sequences_of_the_genes
Genes (10): CENPF CHPF F2RL1 FAR2 FBLN5 FKBP10 GGH HOOK1 PCSK6 PKP2

Column: Table_1.xlsx-Table_S3-Table_S3_The_Genes_of_each_model
Genes (16): BZW2 CENPF CHPF DPY19L1 F2RL1 FAR2 FBLN5 FKBP10 GDF15 GGH HMOX1 HOOK1 PCSK6 PKP2 PLOD2 PRIM2

Column: Table_1.xlsx-Table_S11-Unnamed_1
Genes (359): ABCC2 ACP5 ACSL3 ACSL4 ADA ADAMTS12 ALB ALDOA ALOX12B ALYREF AMPD1 ANGPTL4 ANLN APOL1 ARRB1 ASCL2 ASPM ATG4A AURKA BAK1 BCAM BCKDHB BIRC3 BIRC5 BLK BTK C1QL1 CANT1 CAPNS1 CAT CAV1 CAVIN2 CCDC81 CCL20 CCL21 CCL26 CCNA2 CCNB1 CCNB2 CCR2 CCR6 CCR7 CCT2 CD160 CD19 CD1E CD40LG CD47 CD52 CD69 CD80 CD99 CDCA8 CDKN3 CENPE CENPI CHEK2 CHRNA6 CIRBP CISD1 CLDN6 CLEC12B CLEC7A CLIC6 CNR2 COL1A1 COL4A1 COL5A2 CP CPA3 CPS1 CR2 CSMD3 CTSD CTSL CX3CR1 CXCL13 CXCL2 CXCR4 CYBB CYCS CYP17A1 CYP4B1 DAPK2 DARS2 DCN DDIT4 DDX24 DERL3 DKK1 DLGAP5 DNAH12 DNAJC5B DPT DRAM1 DUSP1 DUSP26 E2F7 ECT2 EGFR EIF2AK3 ENO3 ENTPD2 EPCAM EPYC ERCC8 EREG ERO1A F2 FABP5 FADD FBN2 FBP1 FCER2 FCRL1 FCRLA FDCSP FGF2 FGFR1 FGFR3 FKBP5 FOS FSCN1 FTO FZD4 GANC GAPDH GDPD2 GH1 GIMAP6 GNAI3 GNPNAT1 GPC3 GPI GPR31 GPR37 GPX3 GPX4 GRIA1 GSS H2AX HAS2 HCFC2 HCLS1 HGF HLA-DOB HLA-DPA1 HLA-DQA1 HMGA2 HMMR HNRNPA2B1 HNRNPC HNRNPK HOXA13 HRH1 IGF1R IGF2BP1 IGF2BP2 IGF2BP3 IGFBP3 IL15RA IL16 IL1A IL1B IL33 IL3RA IL6 IL7R ITGA2 ITGA5 ITGA6 ITGAD ITGAL ITGB1 ITPKB JAG1 JAM2 KIF14 KIF20A KLRB1 KRT20 KRT6A KRT8 KRT81 KSR1 LAMC1 LAMP1 LAMP3 LARP6 LDHA LIF LIFR LILRB1 LOX LOXL2 LRIG1 LRRK2 LTA LTB LY75 MAGEH1 MAGEL2 MAPT MBTPS2 MCM2 METTL3 MIF MMP14 MMP7 MS4A1 MS4A7 NANOS1 NBN NCBP1 NCBP2 NCBP2L NELL2 NEMP2 NFE2L3 NKD1 NLRC4 NLRP1 NME1 NME4 NMI NMUR1 NOD1 NOP2 NPAS2 NR3C2 NSUN4 NSUN7 NUPR1 OSBPL5 P2RX1 P2RY13 P4HA1 PARP1 PCDH7 PCSK9 PEBP1 PFKP PGD PGK1 PGM5 PHGR1 PIK3CG PITX3 PKHD1L1 PKM PLCB2 PLEK2 PLEKHB1 PLK1 PLK2 PLOD2 PMEPA1 POLA2 POSTN PPP2R2B PRC1 PRKACA PRKCE PRKDC PSEN1 PTGES PTPRH PTTG1 RAB26 RAB27B RACGAP1 RAD51AP1 RAD54L RASGEF1B RFC5 RHOV RIMS2 RRM2 RTL1 S100A10 S100A16 SACK1A SAT2 SCG2 SCGB3A1 SCN4A SEMA3A SEMA3C SEMA4B SERPINA1 SERPIND1 SERPINH1 SFTPB SFTPC SFTPD SHC3 SLC11A2 SLC15A2 SLC16A13 SLC24A4 SLC25A34 SLC26A11 SLC2A1 SLC46A3 SLC6A17 SLC7A5 SMUG1 SNRPE SPDL1 SPHK1 SPN SPOCK1 SSRP1 ST13 STIL STX3 SYT10 SYT13 SYT2 TERT TFDP1 TGFBI TIMP1 TK1 TMEM171 TNFRSF11A TNFRSF13B TNFRSF13C TNFRSF19 TNFRSF1A TNFRSF6B TNFSF13 TNFSF14 TOMM40 TOP2A TRDMT1 TRIB3 TRIM2 TRIM58 TRIM6 TRPA1 TUBA4A TXNRD1 TYMS UBE2C UCN2 UNC5D UQCC5 VCAN VDAC2 WDR3 WDR4 WFDC2 WNT3A YWHAZ ZC3H12C ZC3H12D ZNF322 ZNF677
